Gene lists read by software from the paper's tables and supplementary files (Rummagene). Names were converted to human gene symbols, whatever the organism studied; row order is not kept.

Genes (76): ABCA1 ABCG1 ALOX12 ALOX5 ALOX5AP ALOXE3 APOE ATG10 ATG101 ATG12 ATG13 ATG14 ATG16L1 ATG16L2 ATG3 ATG4A ATG4B ATG4C ATG4D ATG5 ATG7 CETP CH25H CYCS CYP1A1 CYP27A1 DHCR24 DHCR7 FADS1 FADS2 FDFT1 FDPS FERMT1 FLT1 GABARAP GABARAPL1 GABARAPL2 GGPS1 HMGCR HMGCS1 HSD3B7 ICAM1 IL33R IL7R KLF4 LDLR LIPA LSS MAP1LC3A MAP1LC3B MAP1LC3B2 MVD MVK NPC1 NPC2 NR1H2 NR1H3 PLAAT1 PMVK PTGS1 PTGS2 RB1CC1 SCARB1 SCD SELE SOAT1 SQLE SREBF1 STC1 ULK1 ULK2 VCAM1 VEGFA VEGFB WIPI1 WIPI2
Column: 12915_2024_Article_2087.nxml-Table_1-SYMBOL

Genes (11): AKT1 CCT7 COL18A1 COL4A1 COL4A2 FN1 HSPG2 MMRN1 OSBPL7 VAPA VAPB
Column: 12915_2024_Article_2087.nxml-Table_2-Protein

Genes (6): ACTB AKT1 CNR1 HSPG2 OSBPL7 PTK2
Column: 12915_2024_Article_2087.nxml-Table_4-Protein

Paper: PMC11656939
